Gene lists read by software from the paper's tables and supplementary files (Rummagene). Names were converted to human gene symbols, whatever the organism studied; row order is not kept.

Genes (7): MLH1, BRCA1, CHEK2, BRCA2, DDR1, FANCA, PALB2
Column: ijo-55-03-0597.nxml--Author_year
Caption: (17) reported the prevalence of mutations using definitions that combined germline and somatic variants (**Table IV**)  Summary of DDR gene mutation prevalence in combined definitions for germline and/or somatic tissuesDecker et al, 2016Abida et al, 2017Robinson et al, 2015BRCA2BRCA1CHEK2FANCAMLH1PALB2DDR

Genes (5): BRCA1, PALB2, CHEK2, FANCA, MLH1
Column: ijo-55-03-0597.nxml--Study_information

Paper: PMC6685596
